Paper: PMC9882185 (part 1 of 3)
Gene lists read by software from the paper's tables and supplementary files (Rummagene). Names were converted to human gene symbols, whatever the organism studied; row order is not kept.

Column: media-2.xlsx-All_B2-AR_targets-gene_id
Caption: total of 669 unique β2-AR-dependent transcriptional targets across the two cell lines (Fig. 6a, **Table 1**)  Table 1. Neuronal β2-AR transcriptional target genes identified by RNA-seq (669 genes)
Genes (588): ARID5A, HMGCR, CYCS, SLC3A2, GZF1, UCN2, PLEKHG4, SERTAD4, ADAMTS5, LIPG, WSB1, STARD4, BCAS2, VPS37B, COL18A1, EFEMP2, MAF, CHPF, VCPKMT, ATG101, EBF4, ZNF460, ZNF263, THBS3, SRSF2, DPP7, P3H1, IRF2BP2, PQBP1, NSMCE3, PDE10A, LENG8, WDR24, BTBD8, ACD, EXOSC8, TRIM11, RBM3, GEM, DIO3, PDIA5, IRS2, NRXN3, PLXNB3, WNT2B, ZNF184, IGFBP3, PPP1R3D, COL6A2, IER3, JMJD7-PLA2G4B, TFAP2E, ADAMTS18, JOSD1, PMEL, BORCS6, FBN1, MEGF11, PIM3, PPP1R15A, IRX3, SCML1, TFRC, TRH, NXT1, ZNF584, ARC, ETV3, REM2, HES6, CES4A, NFE2L2, UNCX, MBNL1, TRMT11, ZNF628, QPCT, TRIB1, BLACAT1, MYL5, MEGF6, CATSPERG, LHX5, MMRN2, SPPL2B, H3-3B, TENT5A, H1-0, HSF4, AGFG2, ZNF165, PUF60, CHMP1B, SLC9A5, GRIP2, SEMA4A, SLITRK6, SS18L2, SIK1, CEP95, RAB34, PDGFB, SQLE, UBC, B4GALNT4, PGP, WHR1, AMD1, NR4A2, TMSB15A, ZNF10, SLC7A5, CPNE1, ZNF669, TRIB3, FBXO33, ZNF331, ASNS, WBP1, ETFB, DNAH2, GADD45B, IER2, SPTY2D1, IDUA, LHPP, EOLA2, KMT5C, CCNH, CBARP, MAN2C1, ACADVL, PCSK1, ECD, SLC2A14, ALYREF, RARA, EGR3, PRSS12, MYO19, NEU1, VAMP3, YPEL5, IL18BP, PENK, BICDL1, ZNF442, LMNA, INSM1, TSEN34, TUBB2B, MYO15B, CYP1A1, ZFP36, CHAC1, NTS, GADD45G, TSC22D3, JUN, GPX3, DDIT4, GPR50, RGS2, MIDEAS, TTLL9, COL24A1, EDNRB, SRF, DNAJA4, ADCYAP1, PIERCE2, PRLR, ISL2, RBKS, GPR155, EIF4A3, SLC13A3, SHISA2, ADRB2, DGAT1, MCHR1, HERPUD1, MAMDC4, DLK1, FASN, DDX3Y, HRK, ST6GALNAC5, CLK1, DXO, THOC6, YPEL4, GABRQ, PMM2, PLK2, ERG28, UBE2S, TYK2, PIP4P1, ADAMTS13, SLC6A6, KLF4, RAB26, SLC16A9, NPAS4, MASTL, GCC1, INSIG1, PCBP4, TCEAL9, UAP1, CDK2AP1, HPCA, ATF3, PAQR6, ANKRD37, STX16, C1R, PNMA3, KCNA5, ZFAND5, FOXD1, ZMYM5, PDLIM7, HMGCS1, RHOF, PKIB, JUNB, ATG14, LRRC10B, PIK3R1, WTIP, RHPN1, TRIM39, ATF4, VGF, ZBTB21, MXD1, TARBP1, ISCA1, CEACAM19, PIGA, PER1, TAS1R3, RRAD, DHCR24, CBLN2, TMUB1, HMCN2, EBP, MAP7D1, DNAJB1, SMARCD2, RNPEPL1, TCIRG1, CCN1, C1orf159, TNFAIP3, H2AX, BDNF, ASGR1, CBX8, EIF1B, SOWAHC, LPIN3, NR4A3, ZNF548, SLC19A2, OSGEP, ZNF571, TLX3, JUND, LOC128125822, NFIL3, GIGYF1, ARAF, SLC25A3, ARMCX6, NDUFAF7, KLHL21, IDI1, KLF6, IL11RA, TCEAL7, ISG20L2, KASH5, PNCK, TMEM97, SLC29A2, TH, TOB1, KMT2D, BTG1, ACSS2, ID2, BHLHE41, LOC102724428, LOXL1, RASGRP2, RYK, MSMO1, FBXL6, BAK1, AK7, NUDT11, CBX4, MAOA, FABP3, PPP1R14A, ANO8, NR4A1, CLDN6, PNP, SRSF3, ULBP2, BLOC1S3, PNPLA3, RFXAP, TUBA1A, HIC1, ARAP1, CORO6, TNFSF9, EFHD2, SOCS3, CHRNA2, HS3ST3B1, KLF2, CAT, SNAI1, WDR74, GUK1, BCOR, TAC1, KLF10, POLR1F, TMEM198, RHOB, RELT, SYNE4, TNC, COL13A1, NPPC, EEIG1, DUSP2, ZFAND2B, ZNF251, STRA6, ZNF513, HAPLN2, GPC6, MISP, RND1, MVD, DCUN1D3, NPTX1, BAMBI, NOCT, IFITM10, PRSS53, ELL2, EPS8L2, TMEM255A, EGR1, HECA, COL5A1, SLC6A8, DSC2, TOX3, SHISA9, CDK2AP2, TMEM191C, ELN, ADGRA2, PPP1R15B, ULBP1, EGR4, HERPUD2, COL27A1, SIVA1, FDPS, NECAB1, FADS2, PGGHG, NEB, PURB, FAM43A, H3-5, COL9A3, ADAMTS15, SPAG4, FBN3, PTP4A3, PRMT9, TUBA4A, TTC7A, PLXNA2, SORCS1, SH2D5, SERTAD2, KIFC2, DUSP1, AMY2B, SLC1A3, PCSK4, ANKMY1, ARHGDIG, CPSF4, H2BC21, ALG2, FLNA, SCD, H2AC25, CDKN1A, MLXIPL, FOXQ1, C1QL4, CES3, PROX1, LPAR2, KCNK2, KLHL15, TCEAL5, CYP51A1, TOB2, LDLR, BHLHE40, PPP1R12C, ARMCX5, LYPD3, FOSL2, SLC27A1, NOTUM, MYADM, ODC1, PDZD7, MCL1, YBX2, PKD1, ALDOC, ADAM15, CKS2, TSPYL2, INF2, ROCK1, GOLGA8B, SEMA3C, ARHGEF16, ZNF449, SEMA3B, SLC2A3, CRABP2, PMF1, ARRDC3, BRD2, SUSD2, RASD1, SLC7A11, CCNL1, MAP3K3, MRC2, SIAH2, DUSP4, GLA, ESRRB, PCYT2, LCA5, DHRS11, TUBB3, CSRNP1, NAF1, GRM3, ECEL1, NOXA1, EGR2, MAFK, SLC45A2, ULK3, ID4, GRIA2, AP1G2, EMD, SYT4, SERPING1, COX6B2, COL9A2, RGS11, CD46, ACAT2, C4orf33, NEIL1, TECTA, DUSP5, SELENOK, PDIA2, CITED2, GPR3, CCDC57, PGAM2, C11orf96, PDP1, EOLA1, NEUROG2, MST1, CCNL2, HES4, PLXDC1, RYR1, SEC31B, BTG2, IRX4, MYLIP, CEBPB, DDX39B, DHCR7, KIF1C, KLF16, TRPV2, MBD6, CREM, PHOX2B, ID1, GADD45A, AKAP7, DENND3, ATAD3B, BRICD5, PIM1, HGFAC, SEMA7A, SLC10A3, MIDN, WDR90, ANKRD36, SPARCL1, ZNF703, PHYHIP, CIC, CREBZF, EIF1, PLEKHB1, IER5L, MME, FCHSD1, ARMCX1, ENO3, FABP7, UBAP1L, EGLN2, MED30, MAL2, DOCK6, DNAJB9, CYBA, SERTAD1, ARL4D, FOS, SAT1, DBI, ZDBF2, ARF4, GXYLT1, DLL1, EIF4A1, NFIB, GRIN3B, UPP1, NADSYN1, CREB5, CGA, TIPARP, ITPRID2, KPNA2, FOSB, POLR1H, MVK, MICALL2, MLF1, NRIP1, MAFF, NRARP, COL11A2, APOE, LRRC4, RPS9, TNFRSF25, ARMCX4, OLIG2

Column: media-2.xlsx-All_B2-AR_targets-gene_name
Caption: total of 669 unique β2-AR-dependent transcriptional targets across the two cell lines (Fig. 6a, **Table 1**)  Table 1. Neuronal β2-AR transcriptional target genes identified by RNA-seq (669 genes)
Genes (585): TAS1R3, LOXL1, QPCT, MVD, RFXAP, WBP1, CYBA, SORCS1, PIERCE2, TUBA1A, SLC2A14, SEMA7A, GRM3, TCEAL9, BTG1, RHPN1, H3-3B, COL6A2, SLC27A1, CBARP, TLX3, KLF16, GPX3, HES6, ZNF165, ZNF331, IER3, PNPLA3, JUNB, MVK, DUSP4, ARRDC3, GADD45A, SCD, AKAP7, OSGEP, AMD1, SLC9A5, ZNF571, RBKS, MAFK, PCYT2, NSMCE3, ELL2, CBLN2, H1-0, ZNF703, ATG14, TMEM255A, ADAMTS5, JOSD1, RAB34, PNP, SERPING1, TOB2, PRSS53, GPR50, NR4A3, JUN, C11orf96, AMY2B, HPCA, PUF60, NPPC, ANKRD36, BLOC1S3, ETV3, LPIN3, SS18L2, ARMCX5, TRIB3, ETFB, PLXDC1, PMM2, RHOF, TMSB15A, MST1, SPTY2D1, INSIG1, P3H1, DNAH2, NOTUM, CPSF4, GCC1, AK7, NOCT, STRA6, SIVA1, NECAB1, HECA, INF2, SRF, EGLN2, PRMT9, PIM3, MYO19, VGF, GABRQ, HRK, LPAR2, TSEN34, HMGCS1, CES3, FOXQ1, SQLE, H2AC25, DBI, CREB5, LMNA, BORCS6, STARD4, NDUFAF7, DNAJB1, ZFAND5, ZBTB21, ADAM15, C4orf33, CCDC57, ID1, SPARCL1, KLF6, UPP1, PIGA, SLC19A2, MAMDC4, NRXN3, WNT2B, GXYLT1, SHISA9, KMT2D, RARA, CBX8, ACAT2, SLC25A3, ODC1, WDR90, NR4A1, ECEL1, IRX4, IFITM10, UBAP1L, OLIG2, HERPUD2, MSMO1, CLK1, DGAT1, CKS2, ZMYM5, DLK1, LIPG, EPS8L2, MAF, TECTA, ZNF584, IER5L, KLHL15, GADD45B, FOS, UBE2S, PDZD7, ALG2, ULBP2, DSC2, BHLHE41, NEIL1, DCUN1D3, FBXL6, RPS9, TMUB1, PHYHIP, WDR24, APOE, CYCS, BCAS2, FABP7, TOX3, DENND3, LCA5, SYT4, PROX1, COL5A1, LRRC4, MEGF11, SLC13A3, SERTAD4, FCHSD1, DHCR24, LHX5, RASGRP2, ALYREF, RND1, GRIN3B, JUND, NRIP1, ANKMY1, DPP7, NPAS4, H3-5, DIO3, COL18A1, PURB, GEM, VPS37B, ARHGEF16, DNAJB9, C1orf159, PCSK1, UNCX, ID4, SEMA3B, PDLIM7, CORO6, PPP1R14A, LYPD3, DHCR7, PQBP1, TCEAL5, EFEMP2, MEGF6, PKIB, EIF4A1, ZNF449, SERTAD1, DHRS11, SNAI1, TRPV2, FOXD1, ISG20L2, CATSPERG, NAF1, DUSP2, ID2, FADS2, ACD, DNAJA4, PPP1R3D, MMRN2, ATAD3B, CYP1A1, EOLA2, PMEL, ARID5A, DLL1, MYO15B, MLF1, VAMP3, ADRB2, H2BC21, TSPYL2, IRS2, PDIA2, HSF4, MICALL2, SLC7A5, POLR1H, MAP7D1, BTG2, BCOR, NR4A2, C1R, ZNF442, YBX2, SPAG4, RGS11, BDNF, TFAP2E, HAPLN2, TYK2, SEMA4A, CBX4, ISL2, HES4, POLR1F, EEIG1, TCEAL7, BLACAT1, CES4A, CCNH, CHAC1, IL11RA, TTC7A, ARHGDIG, GPR155, ADAMTS15, ADAMTS18, GRIA2, NEB, UBC, PGP, JMJD7-PLA2G4B, EFHD2, DOCK6, HGFAC, PDGFB, RNPEPL1, TMEM97, SAT1, TUBA4A, MXD1, MISP, NRARP, DUSP5, UAP1, FLNA, MYLIP, FOSL2, GUK1, TNFAIP3, EDNRB, ARL4D, AGFG2, MCHR1, ERG28, PNMA3, TOB1, HIC1, B4GALNT4, PHOX2B, COL9A3, GLA, C1QL4, MYADM, THBS3, ENO3, STX16, PLEKHB1, GRIP2, NUDT11, COX6B2, CCN1, EGR3, ZNF184, TNFRSF25, PER1, CRABP2, THOC6, SCML1, COL11A2, PDIA5, ISCA1, ZFP36, BRICD5, CIC, MASTL, UCN2, LENG8, EGR2, TIPARP, TMEM191C, PNCK, ZNF263, SPPL2B, NEUROG2, DDX3Y, INSM1, EIF1B, SH2D5, H2AX, TTLL9, EMD, SEMA3C, TRMT11, BAK1, WSB1, TNC, ROCK1, CEBPB, CSRNP1, ARMCX4, ATG101, CYP51A1, COL9A2, ST6GALNAC5, TRIM39, AP1G2, FBN3, ASGR1, BICDL1, CITED2, ZNF628, ARF4, CREBZF, SLC45A2, IL18BP, FOSB, IER2, RASD1, SHISA2, IRF2BP2, PPP1R15B, NFE2L2, KLF10, MBNL1, RELT, GOLGA8B, MAP3K3, ARMCX1, HS3ST3B1, SLC6A6, ARC, PIK3R1, NPTX1, ADAMTS13, SUSD2, RHOB, ZNF513, TRIB1, SYNE4, PRSS12, MED30, MIDN, NXT1, ATF3, SOWAHC, SLC6A8, EXOSC8, BAMBI, MAL2, ALDOC, MAN2C1, RYK, ARAF, CDK2AP1, BHLHE40, SLC7A11, CLDN6, TFRC, NTS, ACADVL, MAFF, ITPRID2, EIF4A3, ZFAND2B, VCPKMT, KLHL21, CDK2AP2, MRC2, SELENOK, HMCN2, NADSYN1, YPEL5, CHRNA2, HERPUD1, KLF2, NFIL3, SLITRK6, SMARCD2, PLK2, FABP3, SOCS3, CEACAM19, ATF4, COL27A1, EOLA1, TH, CCNL2, PPP1R12C, ASNS, NOXA1, BTBD8, RRAD, LRRC10B, CREM, PGAM2, SERTAD2, YPEL4, CHPF, ZNF460, TSC22D3, PRLR, WHR1, FBXO33, IRX3, ARMCX6, SIAH2, EGR4, TARBP1, MME, LDLR, MCL1, ELN, PTP4A3, PIM1, CCNL1, PLXNB3, FAM43A, IDUA, SRSF2, SLC3A2, ESRRB, GZF1, MAOA, CDKN1A, RAB26, MT-ND2, KCNK2, PLXNA2, PPP1R15A, PGGHG, PKD1, DUSP1, CEP95, COL13A1, MBD6, RBM3, FASN, DDX39B, CHMP1B, ZNF669, EBP, EIF1, TCIRG1, ACSS2, NFIB, MLXIPL, ANO8, BRD2, WDR74, KPNA2, KLF4, TAC1, NEU1, RYR1, ADGRA2, IGFBP3, PCSK4, KASH5, EGR1, SRSF3, MYL5, FBN1, ZNF10, CD46, ADCYAP1, CPNE1, PDP1, SLC1A3, KCNA5, COL24A1, TRH, GIGYF1, TRIM11, SLC2A3, PMF1, KIFC2, CAT, KMT5C, ARAP1, PAQR6, TUBB2B, TENT5A, PCBP4, RGS2, ZDBF2, SIK1, ANKRD37, PENK, TNFSF9, ECD, GPC6, TUBB3, SEC31B, CGA, SLC29A2, ZNF548, FDPS, PIP4P1, GPR3, HMGCR, PDE10A, KIF1C, SLC10A3, ZNF251, ULBP1, GADD45G, LHPP, WTIP, DDIT4, EBF4, REM2, DXO, IDI1, SLC16A9, MIDEAS, TMEM198

Column: media-2.xlsx-Rbm12-specific_B2-AR_targets-gene_id; media-2.xlsx-Rbm12-specific_B2-AR_targets-gene_name
Caption: total of 669 unique β2-AR-dependent transcriptional targets across the two cell lines (Fig. 6a, **Table 1**)  Table 1. Neuronal β2-AR transcriptional target genes identified by RNA-seq (669 genes)
Genes (101): TNFSF9, CEBPB, ZNF460, RBKS, TRIB1, MISP, EXOSC8, MIDEAS, CYP1A1, ETFB, NECAB1, JUN, CHAC1, APOE, PPP1R15A, GADD45A, MCHR1, TMEM198, RHOF, TMSB15A, TAS1R3, PDIA5, C1QL4, PGAM2, DUSP5, PENK, H2BC21, GADD45G, TCEAL7, TH, PCSK1, CDK2AP1, COL9A3, WDR24, NOTUM, RAB26, SERTAD1, PHOX2B, RASGRP2, ARID5A, MAOA, H2AX, HECA, VCPKMT, H2AC25, YBX2, COL24A1, LDLR, PPP1R14A, BAK1, ZMYM5, NRXN3, KLF10, PQBP1, KLHL21, AK7, H1-0, H3-5, DNAJB1, PCSK4, ZNF628, PIGA, BORCS6, ESRRB, ENO3, SLC3A2, GCC1, YPEL5, PMEL, ULBP2, PNPLA3, FOXD1, BLOC1S3, DDIT4, ELL2, GPX3, PLEKHB1, CHRNA2, CYP51A1, BHLHE41, PNP, GPR155, ADAMTS15, C4orf33, CDKN1A, TSC22D3, KPNA2, PLXNB3, RND1, KASH5, BDNF, KLF6, DOCK6, TMEM255A, THOC6, CYBA, ARC, SERPING1, CPNE1, TTLL9, CRABP2

Column: media-2.xlsx-Ctrl-specific_B2-AR_targets-gene_id; media-2.xlsx-Ctrl-specific_B2-AR_targets-gene_name
Caption: total of 669 unique β2-AR-dependent transcriptional targets across the two cell lines (Fig. 6a, **Table 1**)  Table 1. Neuronal β2-AR transcriptional target genes identified by RNA-seq (669 genes)
Genes (19): IRX3, NRIP1, IRX4, SLITRK6, KCNK2, TECTA, GRIA2, KMT5C, LCA5, RYK, MAF, AGFG2, SLC16A9, HS3ST3B1, AKAP7, SERTAD4, CBLN2, ADAMTS5, NFE2L2

Column: media-2.xlsx-Known_roles_neuronal_activity-gene_id; media-2.xlsx-Known_roles_neuronal_activity-gene_name
Caption: total of 669 unique β2-AR-dependent transcriptional targets across the two cell lines (Fig. 6a, **Table 1**)  Table 1. Neuronal β2-AR transcriptional target genes identified by RNA-seq (669 genes)
Genes (110): GRIN3B, ARF4, TMUB1, LDLR, EGR1, SMARCD2, PDE10A, CBLN2, RYK, SLC6A6, DUSP1, SH2D5, THOC6, PKD1, CHRNA2, RHOB, RND1, APOE, BDNF, PRLR, BHLHE40, GADD45G, SEMA7A, NPPC, KCNK2, SELENOK, NR4A1, SEMA4A, ADCYAP1, PER1, IGFBP3, SORCS1, KLF16, PIGA, SEMA3B, ATF3, EFHD2, MIDN, ID1, TFRC, SRF, PRSS12, HPCA, NR4A2, ROCK1, ADRB2, RARA, CKS2, CREM, LPAR2, REM2, HAPLN2, MYLIP, RBM3, UCN2, GABRQ, SUSD2, DUSP4, FOS, ARC, SLC6A8, EGR3, SIK1, JUNB, RGS2, GRIP2, PLXNB3, TUBB3, GEM, CYCS, JUN, FOSL2, NPAS4, NRXN3, KLHL15, JUND, PLK2, EGR4, SYT4, TRH, AKAP7, GRM3, ID2, NEIL1, TUBB2B, RYR1, NRIP1, FOSB, ACSS2, MAF, MAOA, TNC, TH, EGR2, SIVA1, GPR3, TAC1, LRRC4, KIFC2, C1QL4, PLXNA2, MCHR1, NPTX1, GPC6, LHX5, TSPYL2, VGF, ARHGDIG, SPARCL1, GRIA2
